Paper: PMC8905644
Gene lists read by software from the paper's tables and supplementary files (Rummagene). Names were converted to human gene symbols, whatever the organism studied; row order is not kept.

Column: Table2.xlsx-Sheet2-TMEM240
Caption: Click here for additional data file
Genes (1163): AAAS AARS1 AARS2 ABCA1 ABCA2 ABCB7 ABCC6 ABCC8 ABCC9 ABCD1 ABCD4 ABCG5 ABCG8 ABHD12 ABHD5 ACACA ACAD9 ACAT2 ACBD5 ACE ACE2 ACER3 ACO2 ACOX1 ACOX2 ACP5 ACTA2 ACTN1 ACVRL1 ADA2 ADAMTS13 ADAR ADGRG1 ADPRS ADSL AFG3L2 AGA AGTPBP1 AGXT AHI1 AIFM1 AIMP1 AIMP2 AIP AIRE ALDH3A2 ALDH5A1 ALG1 ALG11 ALG12 ALG13 ALG2 ALG3 ALG6 ALG8 ALG9 ALOX5AP ALPL AMACR AMER1 AMPD2 AMT ANK2 ANKRD26 ANO10 ANO6 ANOS1 ANTXR1 AP1S2 AP2M1 AP3B1 AP3D1 AP4E1 AP5Z1 APC2 APOA1 APOA2 APOA5 APOB APOE APP APTX ARCN1 ARL13B ARL3 ARL6 ARL6IP6 ARMC9 ARPC1B ARSA ARSB ARV1 ASL ASPA ASPNAT ASS1 ATAD3A ATCAY ATG5 ATM ATN1 ATP13A2 ATP1A2 ATP1A3 ATP2B3 ATP5MK ATP6AP2 ATP6V0A2 ATP7A ATP7B ATP8A2 ATPAF2 ATXN1 ATXN10 ATXN1L ATXN2 ATXN3 ATXN7 ATXN8 AUH B2M B4GALNT1 B4GALT1 B9D1 B9D2 BAG3 BAP1 BBS1 BBS12 BCAP31 BCAT2 BCKDHA BCKDHB BCS1L BEAN1 BLM BLOC1S3 BLOC1S6 BMPR2 BOLA3 BPTF BRAF BRAT1 BRCA1 BRCA2 BRCC3 BRIP1 BSCL2 BTD C19orf12 C1R C1S C9orf72 CA8 CACNA1A CACNA1G CACNA2D2 CACNB4 CAD CALR CAMTA1 CAPN1 CARS1 CASK CAV1 CAV3 CBS CC2D2A CCDC28B CCDC88C CCM2 CCND1 CCND2 CD36 CDC42 CDK5 CDKN1B CDKN2A CEP104 CEP120 CEP19 CEP290 CEP41 CEP55 CERS1 CHAMP1 CHCHD10 CHMP1A CHP1 CHST14 CISD2 CLCN2 CLCN4 CLN3 CLN5 CLN6 CLN8 CLP1 CLPP CLTC CNP CNTNAP1 CNTNAP2 COA3 COA5 COA6 COA7 COA8 COASY COG1 COG2 COG4 COG5 COG6 COG7 COG8 COL18A1 COL1A2 COL3A1 COL4A1 COL4A2 COL5A1 COLGALT1 COQ2 COQ4 COQ5 COQ6 COQ7 COQ8A COQ9 COX10 COX14 COX15 COX20 COX4I1 COX5A COX6A2 COX6B1 COX8A COXFA4 CP CPLANE1 CPS1 CPT2 CRAT CSF1R CSPP1 CST3 CSTB CTBP1 CTC1 CTDP1 CTNNA2 CTNNB1 CTSA CTSD CTSF CUL4B CWF19L1 CYCS CYP27A1 CYP2U1 CYP7B1 D2HGDH DAB1 DAG1 DARS1 DARS2 DBT DCAF17 DCX DDB2 DDHD2 DDOST DEGS1 DES DGUOK DHDDS DHFR DHTKD1 DHX30 DIAPH1 DIAPH3 DKC1 DLAT DLD DLL1 DLST DMD DMXL2 DNAJC12 DNAJC19 DNAJC3 DNAJC5 DNM1L DNMT1 DOCK3 DOCK7 DOCK8 DOLK DPAGT1 DPM1 DPM2 DPM3 DSG2 DTNBP1 DYNC1I2 DYRK1A DYRK1B EARS2 EBF3 EDN1 EDNRA EDNRB EEF2 EFEMP2 EGLN1 EGR2 EIF2AK1 EIF2AK2 EIF2B1 EIF2B2 EIF2B3 EIF2B4 EIF2B5 EIF2S3 ELN ELOVL4 ELOVL5 EMX2 ENG ENPP1 EPAS1 EPHB2 EPHX2 EPM2A EPO EPOR EPRS1 ERAL1 ERCC2 ERCC3 ERCC4 ERCC5 ERCC6 ERCC8 ETFA ETFB ETFDH ETHE1 ETV6 EXOSC3 EXOSC8 EXOSC9 EYA4 F10 F11 F12 F13A1 F13B F2 F5 F7 F8 F9 FA2H FAM149B1 FANCA FANCB FANCC FANCD2 FANCE FANCF FANCG FANCI FANCL FANCM FARS2 FASTKD2 FAT2 FBLN5 FBN1 FBXL4 FBXW11 FCSK FDX2 FERMT3 FERRY3 FGA FGB FGF12 FGF14 FGG FH FHL1 FKRP FKTN FLI1 FLNA FLVCR1 FLVCR2 FMR1 FOLR1 FOXE3 FOXRED1 FRMD4A FRMPD4 FTL FUCA1 FUT8 FXN FYB1 G6PD GAA GABRB1 GABRB2 GABRB3 GALC GALNT2 GALT GAMT GAN GATA1 GATA2 GATA4 GATA6 GBA1 GBA2 GBE1 GCDH GCH1 GCLC GCSH GDAP2 GDF2 GEMIN4 GFAP GFI1B GFM1 GGCX GHR GJA1 GJA5 GJB1 GJC2 GLA GLB1 GLDC GLRX5 GLS GMPPB GNAQ GNE GOSR2 GOT2 GP1BA GP1BB GP6 GP9 GPAA1 GRIA2 GRID2 GRM1 GRN GSN GSS GTF2E2 GTF2H5 GTPBP2 GUCY1A1 GUSB HABP2 HACE1 HARS1 HBA1 HBA2 HBB HCFC1 HCN1 HDAC4 HEPACAM HERC1 HEXA HEXB HFE HIBCH HIKESHI HK1 HLA-DQB1 HLA-DRB1 HLCS HMGCL HNF4A HNRNPH2 HOXA1 HOXA11 HPDL HPS1 HPS3 HPS4 HPS5 HPS6 HRG HSD17B4 HSPD1 HTRA1 HTT HYCC1 HYLS1 IBA57 IDH2 IDS IDUA IFIH1 IFRD1 IFT140 IL6 INPP5E INTS8 IQSEC1 IRF2BPL ISCA1 ISCA2 ITGA2 ITGA2B ITGB3 ITM2B ITPR1 IVD JAG1 JAK2 JAM2 JAM3 KARS1 KATNIP KCNA1 KCNA2 KCNA5 KCNC1 KCNC3 KCND3 KCNE1 KCNE2 KCNH2 KCNJ10 KCNJ2 KCNMA1 KCNQ1 KCNT1 KCTD7 KDSR KIAA0586 KIF1A KIF1B KIF1C KIF5A KIF7 KNG1 KRAS KRIT1 L2HGDH LAGE3 LAMA1 LAMA2 LARGE1 LARS2 LDLR LDLRAP1 LEMD3 LIPT2 LMAN1 LMBRD1 LMNA LMNB1 LMNB2 LNPK LOX LPL LRP4 LRPPRC LYRM7 LYST LYZ LZTR1 MAB21L1 MAD2L2 MAG MAGT1 MAN2B1 MAPK8IP3 MARS2 MAST1 MAX MBD5 MCCC1 MCFD2 MCOLN1 MECOM MECP2 MECR MED13L MEN1 MFAP5 MFSD8 MGAT2 MICU1 MKS1 MLC1 MMACHC MMADHC MME MOCS1 MOGS MPDU1 MPI MPIG6B MPL MPLKIP MPV17 MPZ MRAS MRE11 MRPL12 MRPS22 MSTO1 MTCP1 MTFMT MTHFR MTHFS MTPAP MTR MTRFR MTRR MTTP MVK MYBPC3 MYH11 MYH7 MYH9 MYL4 MYLK MYORG MYRF NADK2 NAGLU NALCN NANS NARS1 NAXD NAXE NBEAL2 NBN NDUFA1 NDUFA10 NDUFA11 NDUFA12 NDUFA13 NDUFA2 NDUFA6 NDUFA9 NDUFAF1 NDUFAF2 NDUFAF3 NDUFAF4 NDUFAF5 NDUFAF6 NDUFAF8 NDUFB10 NDUFB11 NDUFB3 NDUFB8 NDUFB9 NDUFC2 NDUFS1 NDUFS2 NDUFS3 NDUFS4 NDUFS6 NDUFS7 NDUFS8 NDUFV1 NDUFV2 NEFL NEMF NEU1 NEXMIF NF1 NF2 NFASC NFU1 NGLY1 NHLRC1 NKX2-1 NKX2-5 NKX6-2 NME1 NOL3 NONO NOP56 NOS3 NOTCH2NLC NOTCH3 NPC1 NPC2 NPHP1 NPPA NRAS NRROS NUBPL NUP155 NUP214 NUS1 NXN OCLN OCRL OFD1 OPA1 OPA3 OPHN1 OSGEP OTC OXR1 P2RY12 PAH PAK1 PALB2 PANK2 PARN PAX6 PC PCBD1 PCCA PCCB PCLO PCNA PCNT PCSK9 PCYT2 PDCD1 PDCD10 PDE2A PDE3A PDE4D PDE6D PDE8B PDGFB PDGFRB PDHA1 PDHX PDP1 PDSS1 PDSS2 PDYN PET100 PET117 PEX1 PEX10 PEX11B PEX12 PEX13 PEX14 PEX16 PEX19 PEX2 PEX26 PEX3 PEX5 PEX6 PEX7 PGK1 PGM1 PGM3 PHACTR1 PHGDH PHKA1 PHYH PI4KA PIBF1 PIEZO2 PIGG PIGK PIGS PIGT PIK3CA PIK3R5 PITX2 PKD1 PKD2 PLA2G4A PLA2G6 PLA2G7 PLAA PLAT PLAU PLD3 PLEKHG2 PLEKHG4 PLG PLOD1 PLOD3 PLP1 PMM2 PMP22 PMPCA PMPCB PNKP PNP PNPLA6 PNPLA8 PNPT1 POLD1 POLG POLH POLR1A POLR1C POLR3A POLR3B POMGNT1 POMT1 POMT2 PPARG PPP1CB PPP1R15B PPP1R17 PPP2R2B PPT1 PRDM8 PRDX1 PRF1 PRICKLE1 PRKACG PRKAG2 PRKCG PRKCH PRKG1 PRNP PROC PRODH PROS1 PRPS1 PRRT2 PRX PSAP PSAT1 PSEN1 PSEN2 PTCH2 PTEN PTF1A PTGS1 PTPN11 PTPN23 PTRH2 PTS PUM1 PUS1 PYCR2 QDPR RAB11B RAD50 RAD51 RAD51C RAF1 RARS1 RARS2 RASA1 RASGRP2 RBM8A RC3H1 RELN REPS1 RET RFC1 RFT1 RFWD3 RIMS2 RIT1 RNASEH1 RNASEH2A RNASEH2B RNASEH2C RNASET2 RNF113A RNF168 RNF170 RNF213 RNF216 ROGDI ROR2 RORA RPGRIP1L RPIA RPL10 RRAS2 RRM2B RTN4IP1 RUBCN RUNX1 RYR2 SACS SAMD9L SAMHD1 SARS1 SCARB2 SCN1A SCN1B SCN2A SCN2B SCN3B SCN4B SCN5A SCN8A SCNN1A SCNN1B SCNN1G SCO1 SCO2 SCP2 SCYL1 SDHA SDHAF1 SDHAF2 SDHB SDHC SDHD SELENOI SEMA6B SEPSECS SERPINC1 SERPIND1 SERPINF2 SETX SFXN4 SGPL1 SH2B3 SHH SHMT2 SHOC2 SIL1 SIX3 SLC12A3 SLC13A3 SLC13A5 SLC16A2 SLC17A5 SLC18A2 SLC19A2 SLC19A3 SLC1A3 SLC20A2 SLC25A1 SLC25A11 SLC25A12 SLC25A4 SLC25A42 SLC25A46 SLC2A1 SLC2A10 SLC30A9 SLC35A1 SLC35A2 SLC35C1 SLC37A4 SLC39A4 SLC39A8 SLC44A1 SLC46A1 SLC52A2 SLC52A3 SLC5A6 SLC6A1 SLC6A19 SLC6A9 SLC7A6OS SLC9A1 SLC9A6 SLFN14 SLX4 SMAD3 SMAD4 SMARCAL1 SNAP25 SNAP29 SNX10 SNX14 SOD1 SOS1 SOS2 SOX10 SOX18 SPART SPG11 SPG21 SPG7 SPR SPTBN2 SQSTM1 SRD5A3 SSR4 STAMBP STARD7 STAT2 STIM1 STING1 STN1 STT3A STT3B STUB1 STX11 STXBP2 SUCLA2 SUFU SUMF1 SUOX SURF1 SVBP SYNE1 SYT1 SYT14 TACO1 TAF1 TANC2 TANGO2 TARS1 TBC1D23 TBCE TBCK TBP TBX5 TBXA2R TBXAS1 TCF20 TCF4 TCN2 TCTN1 TCTN2 TCTN3 TDP1 TDP2 TECPR2 TELO2 TGFB1 TGFB2 TGFB3 TGFBR1 TGFBR2 TGM6 TH THBD THG1L THPO TIMM8A TIMMDC1 TINF2 TK2 TM4SF20 TMEM106B TMEM107 TMEM126B TMEM127 TMEM138 TMEM165 TMEM216 TMEM231 TMEM237 TMEM63A TMEM67 TMEM70 TNFRSF1A TNNI3 TNNT2 TNXB TOE1 TOGARAM1 TOP3A TPK1 TPP1 TPRKB TRAPPC11 TRAPPC6B TRAPPC9 TREM2 TREX1 TRMT10C TRNT1 TRPC3 TSC1 TSC2 TSEN15 TSEN2 TSEN34 TSEN54 TSFM TTBK2 TTC19 TTC21B TTN TTPA TTR TUBA1A TUBB TUBB1 TUBB4A TUFM TWNK TXN2 TYMP TYROBP UBA5 UBAP1 UBE2T UBE3A UBR4 UBTF UCHL1 UFM1 UNC13D UQCRB UQCRC2 UQCRQ UROC1 VAMP1 VARS2 VHL VIPAS39 VKORC1 VLDLR VMA12 VMA22 VPS11 VPS13A VPS13D VPS33B VPS51 VPS53 VRK1 VWA3B VWF WARS2 WAS WASF3 WDR45B WDR73 WDR81 WFS1 WRN WWOX XPA XPC XPR1 XRCC1 XRCC2 XRCC4 XYLT1 XYLT2 YARS2 YME1L1 YWHAG YY1AP1 ZBTB11 ZFYVE26 ZNF142 ZNF423

Column: Table1.xlsx-Sheet2-TMEM240
Caption: Click here for additional data file
Genes (665): AAAS AARS2 ABCA2 ABCB7 ABCC8 ABCD1 ABCD4 ABHD12 ABHD5 ACACA ACAT2 ACBD5 ACO2 ACOX2 ADA2 ADGRG1 ADPRS ADSL AFG3L2 AGTPBP1 AHI1 AIFM1 ALDH5A1 ALG1 ALG11 ALG12 ALG13 ALG2 ALG3 ALG6 ALG8 ALG9 AMACR AMER1 AMPD2 ANO10 ANOS1 AP1S2 AP2M1 AP5Z1 APOB APTX ARCN1 ARL13B ARL3 ARL6 ARMC9 ARSA ARV1 ASL ASPNAT ASS1 ATAD3A ATCAY ATG5 ATM ATN1 ATP13A2 ATP1A2 ATP1A3 ATP2B3 ATP5MK ATP6AP2 ATP6V0A2 ATP7A ATP7B ATP8A2 ATPAF2 ATXN1 ATXN10 ATXN1L ATXN2 ATXN3 ATXN7 ATXN8 AUH B4GALNT1 B4GALT1 B9D1 B9D2 BBS1 BBS12 BCKDHA BCKDHB BCS1L BEAN1 BOLA3 BRAT1 BSCL2 BTD C19orf12 C9orf72 CA8 CACNA1A CACNA1G CACNA2D2 CACNB4 CAD CAMTA1 CAPN1 CARS1 CASK CAV1 CC2D2A CCDC28B CCDC88C CCND1 CDC42 CDK5 CEP104 CEP120 CEP290 CEP41 CEP55 CERS1 CHAMP1 CHCHD10 CHMP1A CHP1 CLCN2 CLCN4 CLN5 CLN6 CLN8 CLP1 CLPP CLTC CNTNAP2 COA7 COA8 COASY COG1 COG2 COG4 COG5 COG6 COG7 COG8 COL18A1 COQ2 COQ4 COQ5 COQ6 COQ7 COQ8A COQ9 COX10 COX20 COX6B1 COXFA4 CP CPLANE1 CPS1 CRAT CSF1R CSPP1 CSTB CTBP1 CTC1 CTDP1 CTNNA2 CTSA CTSD CTSF CUL4B CWF19L1 CYP27A1 CYP7B1 DAB1 DARS2 DBT DCX DDB2 DDOST DEGS1 DHDDS DHFR DHTKD1 DHX30 DIAPH3 DKC1 DLAT DLD DLL1 DMXL2 DNAJC19 DNAJC3 DNAJC5 DNMT1 DOCK3 DOLK DPAGT1 DPM1 DPM2 DPM3 DYRK1A EBF3 EDNRB EEF2 EGR2 EIF2AK2 EIF2B1 EIF2B2 EIF2B3 EIF2B4 EIF2B5 EIF2S3 ELOVL4 ELOVL5 EPM2A EPRS1 ERAL1 ERCC2 ERCC3 ERCC4 ERCC5 ERCC6 ERCC8 ETHE1 EXOSC3 EXOSC8 EXOSC9 FA2H FAM149B1 FASTKD2 FAT2 FBXL4 FCSK FERRY3 FGF12 FGF14 FLVCR1 FMR1 FOLR1 FRMD4A FRMPD4 FTL FUT8 FXN GABRB1 GABRB2 GABRB3 GALC GALNT2 GAMT GAN GBA1 GBA2 GCDH GCH1 GCLC GDAP2 GFAP GJA1 GJB1 GJC2 GLB1 GLRX5 GLS GMPPB GOSR2 GPAA1 GRIA2 GRID2 GRM1 GRN GSS GTPBP2 HACE1 HARS1 HCN1 HEPACAM HERC1 HEXA HEXB HIBCH HIKESHI HK1 HLA-DQB1 HLA-DRB1 HLCS HNRNPH2 HPDL HSD17B4 HTRA1 HTT IFRD1 IFT140 INPP5E INTS8 IQSEC1 IRF2BPL ITM2B ITPR1 IVD JAM2 KATNIP KCNA1 KCNA2 KCNC1 KCNC3 KCND3 KCNJ10 KCNMA1 KCTD7 KIAA0586 KIF1A KIF1B KIF1C KIF5A KIF7 L2HGDH LAGE3 LAMA1 LARS2 LMNB1 LMNB2 LNPK LRP4 LRPPRC LYRM7 LYST MAB21L1 MAG MAGT1 MAN2B1 MAPK8IP3 MARS2 MAST1 MBD5 MCCC1 MECP2 MECR MED13L MFSD8 MGAT2 MICU1 MKS1 MLC1 MMACHC MMADHC MME MOGS MPDU1 MPI MPV17 MPZ MRE11 MRPL12 MSTO1 MTFMT MTPAP MTR MTRFR MTTP MVK MYORG NAGLU NALCN NANS NARS1 NAXD NAXE NBN NDUFAF2 NDUFAF6 NDUFS1 NDUFS4 NDUFS7 NDUFV1 NEFL NEMF NEU1 NEXMIF NF2 NFASC NGLY1 NHLRC1 NKX2-1 NKX6-2 NOL3 NONO NOP56 NOTCH2NLC NPC1 NPC2 NPHP1 NUBPL NUP214 NUS1 OFD1 OPA1 OPA3 OPHN1 OTC OXR1 PAK1 PANK2 PARN PAX6 PC PCCA PCCB PCLO PCNA PDCD1 PDE2A PDE6D PDE8B PDHA1 PDHX PDP1 PDSS1 PDSS2 PDYN PEX10 PEX16 PEX2 PEX6 PEX7 PGK1 PGM1 PGM3 PHKA1 PHYH PI4KA PIBF1 PIEZO2 PIGG PIGK PIGS PIGT PIK3R5 PLA2G6 PLD3 PLEKHG4 PLP1 PMM2 PMP22 PMPCA PMPCB PNKP PNP PNPLA6 PNPLA8 PNPT1 POLG POLH POLR1C POLR3A POLR3B PPP1R15B PPP2R2B PPT1 PRDM8 PRDX1 PRF1 PRICKLE1 PRKCG PRNP PRODH PRPS1 PRRT2 PRX PSAP PTF1A PTRH2 PTS PUM1 RAB11B RAD50 RARS1 RARS2 RELN REPS1 RFC1 RFT1 RIMS2 RNASEH1 RNASET2 RNF168 RNF170 RNF216 ROGDI RORA RPGRIP1L RPIA RPL10 RRM2B RTN4IP1 RUBCN SACS SAMD9L SARS1 SCARB2 SCN1A SCN1B SCN2A SCN8A SCYL1 SDHA SDHD SEMA6B SEPSECS SETX SFXN4 SGPL1 SHMT2 SIL1 SLC12A3 SLC13A3 SLC13A5 SLC16A2 SLC17A5 SLC18A2 SLC19A2 SLC19A3 SLC1A3 SLC20A2 SLC25A1 SLC25A4 SLC25A42 SLC25A46 SLC2A1 SLC30A9 SLC35A1 SLC35A2 SLC35C1 SLC39A4 SLC39A8 SLC44A1 SLC46A1 SLC52A2 SLC52A3 SLC5A6 SLC6A1 SLC6A19 SLC7A6OS SLC9A1 SLC9A6 SMAD4 SNAP25 SNX14 SOD1 SOX10 SPART SPG11 SPG7 SPR SPTBN2 SQSTM1 SRD5A3 SSR4 STARD7 STN1 STT3A STT3B STUB1 SUFU SUMF1 SUOX SURF1 SVBP SYNE1 SYT1 SYT14 TAF1 TANC2 TANGO2 TBC1D23 TBCE TBP TCF20 TCF4 TCN2 TCTN1 TCTN2 TCTN3 TDP1 TDP2 TECPR2 TELO2 TGM6 TH THG1L TIMM8A TIMMDC1 TINF2 TK2 TMEM106B TMEM107 TMEM138 TMEM165 TMEM216 TMEM231 TMEM237 TMEM63A TMEM67 TMEM70 TNFRSF1A TOE1 TOGARAM1 TOP3A TPK1 TPP1 TPRKB TRAPPC11 TRAPPC6B TRMT10C TRNT1 TRPC3 TSEN15 TSEN2 TSEN34 TSEN54 TSFM TTBK2 TTC19 TTC21B TTPA TTR TUBA1A TUBB TUBB4A TWNK TXN2 UBA5 UBAP1 UBE3A UBR4 UBTF UCHL1 UQCRB UQCRC2 UQCRQ UROC1 VAMP1 VARS2 VHL VLDLR VMA12 VMA22 VPS13A VPS13D VPS51 VPS53 VRK1 VWA3B WARS2 WASF3 WDR73 WDR81 WFS1 WWOX XPA XPC XPR1 XRCC1 XRCC4 YME1L1 YWHAG ZBTB11 ZFYVE26 ZNF142 ZNF423
